Source: Rummagene, which extracts columns of genes from supplementary tables. Genes are given as human symbols even where the study used another organism, and not in the table's order.

Genes (19): ABCB1 ANXA13 ARID5A BDNF CHRM2 CNR1 COMT CRHR1 DISC1 DRD2 DRD3 DRD4 FABP2 GRM8 GSK3B HTR7 KCNJ6 MME MYEF2
Column: v1.xml-Table_8-Gene

Paper: PMC5517132
